Paper: PMC11188372
Gene lists read by software from the paper's tables and supplementary files (Rummagene). Names were converted to human gene symbols, whatever the organism studied; row order is not kept.

Column: ftox-06-1390196.nxml-TABLE_1-Unnamed_0
Genes (11): AHR, AR, ESR1, ESR2, NFE2, NR1H2, NR1H3, NR1H4, NR1I2, NR1I3, NR3C1

Column: Table1.docx-1-Unnamed_0
Genes (12): AHR, AR, ESR1, ESR2, NFE2, NR1H2, NR1H3, NR1H4, NR1I2, NR1I3, NR3C1, SREBF1

Column: DataSheet1.xlsx-MIE-LIST-MIEs
Genes (19): ABCB11, ADORA2A, AHR, AR, CYP19A1, CYP2E1, EGFR, HNF4A, KDR, NR1I2, PPARA, PPARD, PPARG, RXRA, SLC5A5, SLC6A2, SREBF1, TRPA1, VKORC1

Column: DataSheet1.xlsx-Cytoscape-input-Source; DataSheet1.xlsx-MIE-Targets-TRRUST-Source; DataSheet1.xlsx-MIE-Targets-TRRUST-Unnamed_5
Genes (19): AHR, AR, ESR1, ESR2, HNF4A, NFE2, NR1H2, NR1H3, NR1H4, NR1I2, NR1I3, NR3C1, PPARA, PPARG, RARA, RARB, RARG, RXRA, SREBF1

Column: DataSheet1.xlsx-MIE-Targets-TRRUST-Target
Genes (400): ABCA1, ABCB1, ABCB11, ABCB4, ABCC3, ABCC4, ABCC6, ABCG1, ABCG2, ABCG4, ABCG5, ABCG8, ACACB, ACADL, ACAT1, ACAT2, ACLY, ACOX1, ACSL1, ACTA1, ADH5, ADIPOQ, AFP, AGER, AHR, AHRR, AKR1C3, AKR1C4, AKT1, ALDH1A3, AMH, ANGPTL4, ANXA8, APOA1, APOA2, APOA4, APOA5, APOB, APOBR, APOC3, AR, ARG1, ARG2, ARNT, ATAD2, ATF2, ATP1B1, ATP2A2, AVP, BAD, BAX, BCL2, BCL2L1, BGLAP, BHLHE40, BLM, BRCA1, BRCA2, BRS3, BSG, BTG1, BTG2, C1QTNF5, CA9, CALD1, CAT, CAV1, CCL2, CCNA1, CCNA2, CCND1, CCND3, CCNE1, CCNG2, CD24, CD36, CD68, CD83, CDC6, CDH1, CDH11, CDH2, CDK20, CDK4, CDK6, CDKN1A, CDKN1B, CEACAM1, CEBPA, CEBPB, CETP, CFLAR, CGB5, CHAT, CIC, CIITA, CLDN2, CLK3, CORO1C, CPT1A, CPT1B, CRABP1, CRH, CRHBP, CRISP1, CRISP3, CSF1, CSF1R, CTNNB1, CTSD, CXCL12, CXCR5, CYP19A1, CYP1A1, CYP1A2, CYP1B1, CYP27A1, CYP2B6, CYP2C19, CYP2C8, CYP2C9, CYP2D6, CYP3A4, CYP4F12, CYP7A1, CYP7B1, DBI, DCN, DCT, DEFB103A, E2F1, EDN1, EGFR, ELK1, ELK4, EP300, ERBB2, ERBB3, ERO1A, ERP44, ESR1, ESRRA, ETS1, ETV1, F12, FABP2, FABP4, FABP6, FAS, FASLG, FASN, FDFT1, FDPS, FGF1, FGF19, FGFBP1, FKBP4, FLT1, FN1, FOLH1, FOS, FOSL1, FOXA1, FOXP1, G0S2, GCK, GCLC, GDF15, GFER, GH1, GK, GNMT, GNRH2, GPR39, GREB1, GSS, GTF2F1, HBE1, HCK, HK2, HMMR, HMOX1, HNF1A, HNF4A, HP, HRH1, HSD11B2, HSD17B2, HSD3B2, HSPB1, HTRA2, ICAM1, IFI16, IGF1R, IGFBP1, IGFBP3, IL10, IL13, IL1B, IL2RA, IL2RB, IL2RG, IL6, IL6R, INS, INSR, IRS2, JAG1, JAK2, JUN, JUNB, KCNJ11, KDR, KISS1, KISS1R, KLF11, KLF4, KLF5, KLF6, KLK1, KLK2, KLK3, KLK4, KRT13, KRT19, LDLR, LIPC, LIPE, LPIN1, LPL, LRP1, MACROD1, MAOA, MAOB, MDM2, MED1, MFSD2A, MICB, MID1, MKNK2, MLYCD, MMP1, MMP13, MMP7, MMP9, MT-CO1, MT2A, MTA3, MTTP, MUC1, MUC4, MUC5AC, MYC, NAT1, NDRG1, NFKB1, NFKBIA, NKX3-1, NOD1, NOD2, NOL7, NOTCH4, NPC1L1, NQO1, NR0B2, NR1H3, NR1I2, NR1I3, NR3C1, NR5A2, NRAS, NRF1, OXT, PC, PCK1, PCNA, PCSK9, PDK2, PDK4, PDX1, PEBP1, PELP1, PGR, PIGR, PIP, PLAC1, PLAU, PLD1, PLIN2, PLTP, PMAIP1, PMEPA1, PNRC1, POU2F1, PPARA, PPARG, PPIG, PRKCA, PSCA, PTAFR, PTEN, PTGS2, PTMA, PTPN1, PTPRC, RAB3A, RARA, RARB, RELA, REN, REST, RET, RETN, RFC3, RLN1, RLN2, RNASE2, RPS6KA3, RPTOR, RUNX2, RXRA, S100P, SAT1, SCARB1, SCD, SCD5, SCNN1A, SERPINB5, SERPINB9, SERPINC1, SERPINE1, SESN1, SFTPB, SHBG, SLC10A2, SLC22A6, SLC25A20, SLC26A3, SLC2A4, SLC5A5, SLC9A1, SLCO1B3, SOCS7, SOD2, SP1, SPP1, SRD5A3, SREBF2, SRF, STAT1, STAT5A, STIM1, STK11, SULT2A1, TAC3, TAT, TBP, TBXA2R, TCF7L2, TERT, TFF1, TG, TGFA, TH, THBD, THBS1, THRSP, TJP1, TLR10, TMPRSS2, TNFRSF11B, TNFRSF12A, TP53, TRPS1, TSC1, TSC2, TSHR, TUBA1B, TXNIP, TYMS, UCN, UCP1, UGT1A1, UGT1A4, UGT1A6, UGT1A7, UGT1A9, UGT2B15, UGT2B4, UGT2B7, USP26, VEGFA, VIM, VLDLR, WEE1, WNT7B, XIAP, YWHAQ, ZEB1, ZFHX3

Column: DataSheet1.xlsx-Fatty_liver-MIEs-MIEs
Genes (17): ABCB11, AHR, AR, CYP19A1, CYP2E1, EGFR, HNF4A, KDR, NR1H2, NR1I2, NR1I3, PPARA, PPARD, PPARG, SLC5A5, TRPA1, VKORC1

Column: DataSheet1.xlsx-Steatosis-MIEs-MIEs
Genes (7): AHR, HNF4A, NR1H4, NR1I3, PPARA, PPARD, PPARG
